Paper: PMC3792696
Source: Rummagene, which extracts columns of genes from supplementary tables. Genes are given as human symbols even where the study used another organism, and not in the table's order.

Column: supp_ddt291_ddt291supp_table1.xls-Sheet1-Unnamed_2
Caption: Supplementary Data
Genes (51): ACOT11, ADAMTS12, ANKRD44, BARX1, C4BPA, CPSF6, CREB5, CYB5A, DDX60L, EDEM1, FAM135B, FMO5, GGA2, GRM4, GSTA5, HEG1, HEXB, HLA-DOA, INSC, LPGAT1, MAML1, MAP2, MAP2K3, MAP3K7, MATN1, MCF2, MGLL, MMS22L, MOB2, MORN1, MRPL14, NOVA1, NRSN1, NSMCE2, NUP88, ONECUT1, OTOL1, PDX1, PDZD2, PFKFB2, PUS1, RORB, SSBP3, STARD13, STK35, TARS3, TGFBRAP1, TMEM14A, TMX4, UBASH3A, ZFP64
